Gene lists read by software from the paper's tables and supplementary files (Rummagene). Names were converted to human gene symbols, whatever the organism studied; row order is not kept.

Genes (26): PTK2 IRF7 TBP TAB1 CSTF2 MAVS PABPC1 CREB1 OAS3 TRIM7 HNRNPM PFAS RIPK3 TAB2 NLRP1 TRAF3IP3 EIF5B CD74 ACLY CARD8 SSB NBR1 PCBP2 TAB3 G3BP1 UNC93B1
Column: jvi.01758-24-s0001.docx-0-Known_substrates

Paper: PMC11784292
